Paper: PMC5359973
Gene lists read by software from the paper's tables and supplementary files (Rummagene). Names were converted to human gene symbols, whatever the organism studied; row order is not kept.

Column: 12862_2017_Article_932.nxml--Family
Caption: proteins for which there is experimental evidence for palmitoylating or depalmitoylating enzymatic activity (Fig. **1**)  Palmitoylation writer and eraser proteins of the APT, PPT and DHHC families of (de-)palmitoylating enzymes whose activity has been experimentally demonstratedAPTHomo sapiensAPTL1APT2Toxoplasma gondiiPPTDrosophila melanogasterCaenorhabditis elegansDHHCERF2SWF1PFA3PFA4PFA5ZDHHC2ZDHHC3ZDHHC4ZDHHC5ZDHHC6ZDHHC7ZDHHC8ZDHHC9ZDHHC11ZDHHC12ZDHHC13ZDHHC14ZDHHC15ZDHHC16ZDHHC17ZDHHC18ZDHHC19ZDHHC20ZDHHC21ZDHHC22ZDHHC23ZDHHC24
Genes (23): ZDHHC11, ZDHHC12, ZDHHC13, ZDHHC14, ZDHHC15, ZDHHC16, ZDHHC17, ZDHHC18, ZDHHC19, ZDHHC2, ZDHHC20, ZDHHC21, ZDHHC22, ZDHHC23, ZDHHC24, ZDHHC3, ZDHHC4, ZDHHC5, ZDHHC6, ZDHHC7, ZDHHC8, ZDHHC9, ZFP36L2
